Gene lists read by software from the paper's tables and supplementary files (Rummagene). Names were converted to human gene symbols, whatever the organism studied; row order is not kept.

Genes (33): MAP3K3, HMGA1, CCNL1, ADPRHL1, KCNK3, TBX3, ITCH, FILIP1L, GOSR2, KLF9, PLEC, NRG1, HEY2, L3MBTL3, ZFPM2, OR9Q1, TNKS, PALLD, JCAD, KCNQ5, ADK, MPHOSPH9, HDGFL1, MYL4, PRLR, FOXP1, CHRM2, ADCY5, ACLY, OBSCN, TBX5, PITPNM2, CEP128
Column: v1.xml-Table_2-Nearest_gene

Paper: PMC10313645
